Paper: PMC10581181
Gene lists read by software from the paper's tables and supplementary files (Rummagene). Names were converted to human gene symbols, whatever the organism studied; row order is not kept.

Column: spectrum.00855-23-s0002.xlsx-Table_S5-Supplemental_table_5_results_of_multiple_comparison_in_Fig_1_only_significant_genes_are_shown
Caption: spectrum.00855-23-s0002.xlsxSupplemental tables  Click here for additional data file
Genes (873): ABCB1, ABCC2, ABI2, ABLIM2, ACER2, ACOT6, ACSL6, ACSM3, ACTA2, ACTN3, ADAD2, ADAMTS1, ADAMTS3, ADAMTS9, ADAP2, ADCY4, ADGRB2, ADGRF1, ADGRL2, ADGRL3, ADM2, ADM5, ADORA1, ADRA1B, ADRA2A, AEBP2, AFAP1L1, AFF2, AK8, AKAP13, ALAD, ALDOB, ALDOC, ALG10, ALK, ALOX12B, ALPL, AMIGO2, ANGPTL8, ANK1, ANPEP, AP1M2, APBB1, APCDD1, APOE, AQP1, AREG, ARHGAP24, ARHGAP44, ARHGAP9, ARHGEF16, ARID5B, ARRB1, ARSK, ASGR2, ASIC3, ASIP, ATF3, ATF7IP, ATP23, ATP2A3, ATP2B2, ATP6V1C2, ATP9A, AURKC, AVIL, AXDND1, AXL, AZIN2, B3GALT6, B4GALT5, BAIAP2L2, BATF3, BBC3, BCL11A, BCL11B, BCL2L14, BCL6B, BDNF, BHLHE41, BICD1, BICDL2, BMF, BMP6, BRSK2, BSN, C1QL1, C1QTNF1, C1QTNF6, C1S, C3, C8G, CA11, CA4, CABP7, CACNA1G, CACNA2D1, CALD1, CAMK2D, CAMKK1, CAND2, CARNMT1, CASP7, CATSPERQ, CAVIN2, CBARP, CCDC136, CCDC160, CCDC77, CCDC85B, CCDC88B, CCDC91, CCL17, CCN5, CCND1, CD14, CD200, CD24, CD74, CD82, CDA, CDC42BPG, CDC42EP2, CDCP1, CDH26, CDHR5, CDK17, CDK18, CDKN3, CDRT4, CEBPB, CEL, CELF4, CENATAC, CENPA, CENPE, CEP250, CES3, CFAP300, CFB, CGN, CGNL1, CHD5, CHN1, CHPT1, CHRNA3, CHRNB1, CHST11, CIART, CIB1, CILP, CIMIP2B, CKAP2, CLCN2, CLDN2, CLDN4, CLEC11A, CLMN, CLRN3, CLSTN2, CMTM7, CNKSR1, CNN1, CNTNAP2, COL24A1, COL26A1, COL3A1, COX6B2, CP, CPEB4, CPLX1, CPM, CPNE1, CPZ, CRACR2B, CRB2, CRB3, CRIP1, CSDC2, CSPG4, CTNNA3, CTSO, CTSW, CTSZ, CX3CL1, CXCL5, CYBA, CYBB, CYFIP2, CYP26B1, CYP27B1, CYRIA, DAAM2, DCAF16, DCBLD2, DCDC1, DDC, DDIT4, DDIT4L, DDT, DENND5B, DEPDC1, DGAT2, DGKI, DHX35, DIRAS3, DKK3, DLG4, DLK2, DLL1, DLL3, DLL4, DLX3, DLX4, DLX5, DMBT1, DNAH5, DNAI7, DNM3, DOCK11, DOK6, DOK7, DPYD, DPYSL4, DRC2, DTX3, DUOX1, DUSP1, DZIP1, DZIP1L, ECHDC1, ECM2, ECSCR, EDN2, EEPD1, EFCAB5, EFNA1, EFNA3, EFNB2, EFNB3, EID3, ELF3, ELK3, EMB, EML1, EMP1, ENDOU, ENO2, ENPP1, EPCAM, EPHA7, EPHX1, ERBB3, EREG, ERICH2, ERO1B, ESM1, ESPN, ESR1, ETNK2, ETV5, EVC2, EVPL, F3, FABP3, FADS6, FAM110D, FAM111B, FAM131C, FAM241A, FAM43A, FAR2, FBLN7, FBXO41, FCGR1A, FCHO1, FER1L6, FFAR4, FGB, FGD4, FGF18, FGF21, FGF9, FGFR4, FIBP, FLOT1, FNDC4, FOSL1, FOXN1, FOXO6, FOXP3, FRRS1, FSIP1, FUT6, FYB1, FZD1, FZD2, FZD4, FZD7, G2E3, GABBR2, GABRP, GAL3ST3, GALNT18, GARIN5B, GAS2L3, GATA3, GATM, GBP4, GC, GCNT1, GCNT3, GDAP1, GDAP1L1, GDPGP1, GGT1, GGT5, GIPC2, GJB1, GJB2, GJC2, GK, GLRX5, GNAZ, GNG2, GNG4, GPR153, GPR19, GPR37L1, GPRC5A, GPSM2, GPX2, GPX3, GRAP, GRIK2, GRIP1, GRK3, GRP, GSDMB, GSTT1, GSTT4, GTSE1, GXYLT2, H1-0, H1-4, H2AC15, H2AC19, H2AC21, H2BC11, H2BC5, HBA1, HCN4, HCRTR1, HDAC5, HEPACAM, HES2, HEXD, HGF, HKDC1, HMGA2, HOMER1, HOOK2, HOXB2, HPD, HR, HS3ST3B1, HSD3B7, HSPA1A, HSPA4L, ID1, ID2, IFI16, IFI30, IFNAR2, IFNLR1, IFT27, IGFALS, IGFBP3, IGFBP5, IGFBP6, IKBIP, IL13RA2, IL18R1, IL18RAP, IL1RN, IL21R, IL6, IL6R, IL6ST, IL7R, IMPA2, INAVA, INHBA, IPCEF1, IRF7, ISYNA1, ITGAX, ITGB4, ITGB8, JAKMIP3, JAM2, JCAD, JPH2, KCNC4, KCNH7, KCNK12, KCP, KCTD17, KIAA0319, KIAA2012, KIF18A, KIF1A, KIF21B, KIF6, KIFC3, KITLG, KLHDC8A, KLHDC8B, KLHL14, KRABD2, KRAS, KRT18, KRT8, LAMB3, LAMC2, LARGE2, LAT, LBH, LCA5, LDLRAD3, LFNG, LGALS1, LGR4, LGR6, LIMCH1, LIPH, LMCD1, LMO2, LOX, LPAR2, LRCH2, LRRC66, LRRC73, LTB4R, LURAP1L, LY6G5B, LY75, LY96, LYPD6, LYPD6B, MAB21L3, MAMDC2, MAP1A, MAP2, MAPK10, MAPK4, MATCAP2, MBNL3, MC1R, ME3, MEIS2, MEIS3, METRNL, METTL27, MEX3A, MFAP3L, MFSD6, MGST1, MIA, MICALL1, MICU3, MISP, MLF1, MMD, MMP11, MMP13, MMP14, MMP16, MMP19, MNX1, MOCOS, MORN3, MPP7, MSRB3, MST1, MSX2, MT2A, MTMR11, MTSS1, MUC1, MVP, MYH15, MYMK, MYOM1, MYOM3, MZT1, MZT2B, NAV3, NCKAP1L, NDRG2, NEB, NECTIN4, NEDD1, NEU3, NEURL1B, NEURL2, NFE2L3, NFIA, NFIX, NHLH1, NID2, NKX3-1, NLGN1, NMUR2, NOTUM, NPDC1, NPR3, NR4A1, NRG1, NRG3, NRTN, NTRK2, NUAK1, NUDT4, NUP62CL, NXN, NXPH3, NXPH4, OAF, ODAD4, OGFRL1, OLFM1, OLFML2B, OPRD1, OSR2, OTULINL, OVOL2, OXTR, PABPC1L, PAG1, PAK3, PAK6, PAPSS2, PARP11, PARP8, PARPBP, PBLD, PCK2, PCSK5, PDE1B, PDE7A, PDGFC, PDGFD, PDGFRL, PERM1, PGBD1, PHACTR3, PHOSPHO1, PI3, PIK3CD, PIK3IP1, PIP4P2, PITPNM2, PKHD1, PKIB, PKIG, PKLR, PKP1, PKP2, PLA2G4A, PLA2G4F, PLAT, PLBD1, PLCD3, PLCE1, PLEKHA5, PLEKHG1, PLIN1, PLPP3, PLPP7, PLSCR4, PNPLA2, PODNL1, PORCN, PPFIBP2, PPM1N, PPP1R14A, PPP1R3C, PRDX6, PRICKLE1, PRKAR2B, PRKCG, PRKN, PROCR, PRODH, PRR11, PRR15, PRR15L, PRR16, PRR18, PRR5L, PRR7, PRRG1, PRRG4, PRRT1B, PRSS23, PRSS35, PRSS36, PRSS8, PRTFDC1, PRTG, PSD3, PTGR1, PTHLH, PTN, PTP4A3, PTPN12, PTPRT, QPRT, RAB33A, RAB39B, RAB6B, RAC2, RADIL, RALGPS2, RAP1GAP2, RAPGEF3, RASSF5, RASSF6, RASSF8, RBPJL, RCAN2, RCCD1, RCN3, REEP2, RELN, RENBP, REP15, RFLNB, RGL3, RGS16, RGS17, RGS6, RGS8, RGS9, RGS9BP, RHBG, RILP, RNF112, RNF128, RNF39, ROMO1, RORA, RPE65, RPP25, RRAD, RRAGD, RRAS2, RRM1, RTKN, RTL4, RTL5, RTN1, RTN4RL2, RXFP4, S100A2, S100A3, SACK1B, SACK1G, SALL2, SARM1, SAXO2, SCEL, SCG5, SCN1B, SCN2A, SCNN1D, SDC2, SDS, SEC14L5, SEC14L6, SELENOO, SEMA3A, SEMA3B, SEMA3C, SEMA3G, SEMA4B, SEMA4G, SEMA5B, SEMA6A, SEMA6B, SEMA7A, SERINC2, SERPINB5, SERPINE1, SERPINE2, SERPINF1, SESN3, SEZ6, SGO2, SGSM1, SH2D3A, SH3BP5, SH3GL2, SHANK1, SHANK2, SHC4, SIGIRR, SIGLEC10, SIPA1, SIRT3, SLAMF9, SLC16A11, SLC1A1, SLC20A2, SLC26A1, SLC26A11, SLC26A4, SLC26A7, SLC2A10, SLC2A3, SLC35F3, SLC37A3, SLC38A8, SLC3A1, SLC41A2, SLC44A3, SLC44A4, SLC45A3, SLC52A3, SLC5A5, SLC7A2, SLC9A5, SLC9C2, SLCO5A1, SMAD9, SMAGP, SMIM24, SMPDL3A, SMTN, SORBS1, SOSTDC1, SOWAHA, SOX21, SOX9, SP8, SPAG4, SPARC, SPDL1, SPEF1, SPN, SPON2, SPP1, SPSB4, SRL, SSPN, ST14, ST3GAL2, STAB1, STEAP1, STIM1, STK17A, STK32C, STOX2, STX7, STXBP1, SUN3, SUSD5, SVIP, SYCE1L, SYCP2, SYNGR4, SYT11, SYTL1, TACR2, TAGLN, TBC1D10C, TBC1D19, TC2N, TCEA2, TCF24, TENM4, TEX13A, TEX22, TFCP2L1, TFEB, TFPI2, TFR2, TGFB1I1, TGFB2, TGFB3, THAP12, THSD1, THSD7A, TIMP3, TINAGL1, TJP3, TLCD1, TLR2, TLR3, TM4SF4, TM6SF1, TMC6, TMEM100, TMEM102, TMEM106A, TMEM135, TMEM158, TMEM202, TMEM236, TMEM273, TMEM41B, TMEM47, TMEM59L, TMEM62, TMEM68, TMEM71, TMOD2, TMTC2, TNFAIP2, TNFAIP3, TNFRSF11B, TNNT2, TNS4, TNXB, TP53I3, TPD52L1, TPH2, TPPP, TRAF1, TRANK1, TRIM46, TRIM59, TRPM6, TRPS1, TSLP, TSPAN1, TSPAN6, TSPYL4, TTC38, TTN, TTR, TUBB4A, TULP2, TWIST1, UAP1L1, UBASH3B, UGCG, UNC93A, USP43, VGF, VIPR2, VSIR, VSTM5, WASF3, WDFY4, WDR93, WFDC2, WNK4, WNT2B, WNT5A, WNT5B, WNT7A, XAF1, ZC2HC1A, ZC3H6, ZCCHC24, ZNF214, ZNF365, ZNF395, ZNF470, ZNF784, ZNF793
